Paper: PMC4264066
Source: Rummagene, which extracts columns of genes from supplementary tables. Genes are given as human symbols even where the study used another organism, and not in the table's order.

Column: mmc2.xlsx-Sheet1-Table_S1_related_to_Figure_1_Up-_and_down-_regulated_genes_in
Caption: genes as well as genes encoding for cytokines, growth factors, and extracellular matrix proteins (**Table S1**)  Table S1. Upregulated and Downregulated Genes in lin−/CD45−/CD271+ Cells, Related to Figure 1
Genes (292): ABCA8, ABCB10, ACLY, ACVR1, ACVRL1, ADAMTS9, ADCY3, ADGRL2, ADIRF, ADM, AHNAK, AHSP, ALAS2, ALDH1A1, ALDH9A1, ALPL, AMMECR1, ANGPTL2, ANGPTL4, ANTXR1, ANXA2, ANXA5, APOE, ARHGEF10, ATP1B3, ATP7B, ATP9A, B2M, B3GALNT1, BEX1, BGN, BLVRA, BMP5, BST2, C1QTNF1, C1S, C7, CA1, CA2, CALD1, CAVIN1, CBLN2, CCN2, CCNB1, CCND3, CCNE1, CD151, CD36, CD81, CDH1, CDH11, CEACAM6, CEBPB, CEMIP2, CFD, CFH, CFLAR, CHCHD4, CHST15, CLEC2D, CNN2, CNOT11, CNTNAP2, COL4A1, COL5A1, COL6A3, COQ8A, CPVL, CRH, CRLS1, CTSG, CTSK, CXCL12, CXCL16, CYP1B1, CYP4X1, DBN1, DCN, DDX1, DDX21, DDX52, DEFA4, DEGS1, DEK, DEPP1, DIPK1C, DPYSL3, DUSP1, DUSP22, EBF3, EBNA1BP2, ECHDC2, ECM2, EFEMP2, EFNA1, EGFLAM, EGR1, EIF4B, ELANE, ENPP2, EPAS1, ERRFI1, ESM1, ETS1, EVL, EYA1, FBLN1, FCRLA, FGFR3, FHL1, FLNB, FMO2, FMO3, FOS, FOSB, FOXC1, FRZB, FST, FSTL1, GART, GAS6, GASK1B, GHR, GLDN, GLG1, GMDS, GNS, GPM6B, GPR88, GTPBP4, GYPC, HAGH, HBA2, HBB, HBD, HBG1, HBG2, HNMT, HP, HSPA4, HSPA5, IFITM1, IFITM2, IFITM3, IFNGR2, IGFBP3, IGFBP5, IL11RA, IL1R1, IRF8, IRX3, ITGB2, ITGB5, JAM3, JUN, KLF2, KLHL8, LAMA4, LAMC1, LEPR, LHFPL6, LPL, LPP, LTBP2, LUM, LYZ, MAP7, MARCKS, MCM10, MED22, MGST2, MME, MPO, MRPL3, MRPS6, MS4A3, MX1, MXRA5, MYB, MYOM1, NCOA7, NDN, NFE2, NFKBIZ, NOTCH3, NRP1, NTRK2, NUCB1, OLFML3, P3H2, PALLD, PAM, PCDH18, PDGFRA, PDGFRB, PIK3R1, PLAAT4, PLEKHS1, PLPP3, PMP22, PPARG, PRSS23, PSMB10, PSMD6, PTGDS, PTP4A2, PTPRM, PXDN, R3HDM1, RAB10, RAB31, RAI14, RAN, RASD1, RCN1, RFC4, RFC5, RFTN1, RGCC, RGL1, RHBDF1, RNASE2, RNASE3, RNF150, RPL15, RPP40, RPS29, RRAGD, RSPO1, RXRA, SCARB2, SELENOP, SEPHS1, SEPTIN4, SEPTIN9, SH3PXD2A, SIDT2, SLC11A2, SLC1A3, SLC27A3, SLC2A10, SLC41A3, SLC44A2, SLC7A1, SLC7A10, SLIT2, SPARC, SPARCL1, SPP1, SPRY1, SPTA1, SQSTM1, SRGN, SRPX, STARD8, STAT2, STRADB, SUZ12, SVEP1, SYDE1, TF, TFRC, TGFBI, TGFBR2, TGFBR3, TIMP2, TMEM119, TMEM14B, TMEM98, TNC, TNFRSF19, TNFRSF1A, TNS3, TPM2, TPST1, TSKU, TSPAN17, TSPAN9, TXNIP, UBAC1, UNG, VASN, VCAM1, VCAN, VCL, VEGFC, VIM, WFS1, YBX1, YBX3, ZBED1, ZFP36
